Paper: PMC5344296
Gene lists read by software from the paper's tables and supplementary files (Rummagene). Names were converted to human gene symbols, whatever the organism studied; row order is not kept.

Column: bjc201718x2.docx-0-Gene_Name
Caption: Click here for additional data file
Genes (21): APAF1, BAD, BAX, BCL2, BID, BIK, CASP3, CAT, CDA, DCK, GAPDH, GPX1, GPX2, GSR, RRM1, RRM2, SLC29A1, SOD1, SOD2, SOD3, XIAP
